Gene lists read by software from the paper's tables and supplementary files (Rummagene). Names were converted to human gene symbols, whatever the organism studied; row order is not kept.

Genes (50): ALG8, ATP6AP1, BCAR1, BZW2, CBX6, CD99L2, CDK11A, CMTM7, CTTN, CYP1B1, DROSHA, EML4, FAM177A1, GALNT10, GLG1, GTF3C6, HOXC9, IL4R, KLF6, MFF, MFN2, MLLT1, MRPL58, MRPL9, MT2A, NPC2, NUP62, OSBPL3, PARL, PEBP1, PPP1R14B, PPP1R35, PTDSS1, PTPN11, PWP1, RRM1, SAE1, SAFB, SLC25A22, SMIM29, SND1, SNRPC, STMN1, STUB1, TGFBI, THRAP3, TMEM51, TRA2B, TUBB3, UBE2O
Column: CAS-109-3623-s002.xlsx-Fold_change-Unnamed_1
Caption: comprehensive gene expression array analysis with total RNA from Panc‐1‐P and Panc‐1‐CTC cells (Table **S1**)  Click here for additional data file

Genes (48): AK2, ATF4, ATP5IF1, ATP6V0B, CCNB2, CCNK, CD81, CKS2, CYB5R2, DHCR7, EIF4G3, FTH1, HMOX1, HOXB9, IFITM2, MAP7D1, MRPS9, NDUFS3, PAFAH1B2, PDCD6, PHC2, PICALM, PIM3, PRDX6, PRKAG2, PSMB1, PSMB4, PTGR3, RBM8A, SF1, SHISA5, SHMT2, SLC39A13, SSBP4, TARDBP, TBC1D13, TCEAL5, TCEAL6, TMED10, TMEM200C, TMEM259, TOMM34, TRIB1, TSPAN4, TUBA1C, UBE2NL, UBE2V1, ZMAT2
Column: CAS-109-3623-s002.xlsx-Fold_change-Unnamed_3
Caption: comprehensive gene expression array analysis with total RNA from Panc‐1‐P and Panc‐1‐CTC cells (Table **S1**)  Click here for additional data file

Genes (42): ADAM23, ANK3, APCDD1L, ARHGDIB, C10orf90, CALD1, CDS1, CMKLR1, COL13A1, COL4A6, COLGALT2, CYP2J2, DRD2, ECRG4, EDN2, EVA1A, FAM133A, FGR, GAS2, GJB6, GPM6B, HNMT, LONRF2, MDFIC, MGST1, MOXD1, NLGN1, PDGFRB, PKIB, PLAT, PPARG, PRICKLE2, PTX3, SELENBP1, SNAI2, SPOCK1, SRPX2, STK33, TEK, TENT5C, TMEM132E, TRABD2B
Column: CAS-109-3623-s002.xlsx-Fold_change-Unnamed_6
Caption: comprehensive gene expression array analysis with total RNA from Panc‐1‐P and Panc‐1‐CTC cells (Table **S1**)  Click here for additional data file

Genes (45): ADAMTS8, ADRB2, ANKH, ANXA3, AQP7, ARHGAP18, CA9, CDS1, CNRIP1, DENND1B, DHRS9, ELFN2, FAP, FPR1, FSTL1, G0S2, GFPT2, GLIPR1, GRIN2A, HHIPL2, HTRA1, KIF13B, LAMB3, LOX, LRRC15, MGP, MLPH, NCF2, OSBPL3, PLCXD3, PPARG, PRR5L, PRSS2, PRSS3, PSORS1C1, QPCT, RAB17, RFX8, SEMA5B, SP5, SPOCD1, SYT13, TIAM1, TRIML2, TRPM8
Column: CAS-109-3623-s002.xlsx-Fold_change-Unnamed_8
Caption: comprehensive gene expression array analysis with total RNA from Panc‐1‐P and Panc‐1‐CTC cells (Table **S1**)  Click here for additional data file

Paper: PMC6215881
